Paper: PMC8055004
Gene lists read by software from the paper's tables and supplementary files (Rummagene). Names were converted to human gene symbols, whatever the organism studied; row order is not kept.

Column: ppat.1009186.s007.xlsx-human_target_prediction-Human_miR-1-3p_206
Caption: genes was compiled through published experimentally observed targets and bioinformatic target prediction algorithms [32–35] (**S1 Table**)  miR-206 target prediction results from TargetScan analysis.TargetScan output of predicted mRNA targets of zebrafish, mouse, and human miR-206.(XLSX)  Click here for additional data file
Genes (888): ABCA1 ABCB7 ABHD2 ABI2 ABL2 ACAP2 ACER2 ACTB ACVR2B ADAM12 ADAMTSL3 ADAR ADGRA3 ADPGK AGO1 AGO3 AIF1L AKAP11 AKAP12 ALG11 ALX1 AMOT AMOTL2 ANKIB1 ANKRD10 ANKRD13A ANKRD13C ANKRD23 ANKRD29 ANKRD34B ANP32B ANP32E ANXA2 ANXA4 AP1G1 AP1S1 AP3D1 ARAP1 ARCN1 ARF3 ARF4 ARFIP1 ARG2 ARHGAP21 ARHGAP31 ARHGEF18 ARHGEF3 ARID2 ARIH1 ARK2C ARL10 ARPC1A ARPC3 ASB15 ASH1L ASH2L ASPH ASXL2 ASXL3 ATF2 ATG13 ATG14 ATG3 ATP1B4 ATP6V0A1 ATP6V1A ATP6V1B2 ATXN1L ATXN2 ATXN7L1 AVL9 AXL AZIN1 BACH2 BAG4 BCL11B BCL2L2 BCL7A BCLAF3 BDNF BET1 BICD1 BLCAP BLTP3B BMAL1 BMF BMPR1B BPNT1 BRI3BP BRIX1 BSCL2 BSN BTAF1 C1GALT1 C2CD5 C2orf68 C2orf69 C6orf120 C9orf152 CA12 CA8 CAAP1 CALM1 CALM2 CAMK1D CAND1 CAPN5 CAPRIN1 CAPZA1 CASK CASKIN2 CBL CBX6 CBX8 CCDC149 CCNC CCND1 CCND2 CCSAP CD164 CD2AP CDC42 CDC42SE1 CDK14 CDK4 CDK6 CDK8 CDK9 CDON CELSR3 CENPP CEP44 CERS2 CERT1 CFDP1 CHST11 CHSY1 CITED2 CLCN3 CLOCK CLTC CNKSR3 CNN3 CNNM2 CNOT1 COIL COL19A1 COL25A1 COL4A3 CORO1C CPA4 CPEB1 CPED1 CPLX2 CPSF7 CREB5 CREBL2 CREM CRIM1 CRISPLD2 CSF1 CTBP2 CTNND2 CTTNBP2NL CXCL11 CXCR4 CYB5B DAAM1 DBNL DBP DCAF12L1 DCP2 DDX17 DDX3X DDX3Y DDX5 DGKE DGKG DGKH DGKZ DHX15 DICER1 DIP2A DLG1 DLG2 DLG4 DMPK DNAJC13 DNAJC30 DNAJC5 DNAL1 DNMT3A DONSON DPH1 DPM1 DSE E2F5 EAF1 EBPL ECM2 EDN1 EEF2K EEIG1 EFNB2 EHMT2 EIF1AD EIF1AX EIF4E EIF4E3 ELF1 ELMO1 ELOF1 ELOVL6 EML3 EML4 EMX2 ENTPD7 ENY2 EPB41L1 EPB41L2 EPB41L4B EPC1 ERMP1 ETS1 EYA3 EYA4 FAF2 FAM107B FAM168A FAM168B FAM91A1 FANCD2 FBXL14 FBXL20 FBXO22 FBXO30 FBXO33 FBXW7 FGD4 FGF17 FLI1 FN1 FNBP1L FNDC3A FNDC3B FOSB FOXD3 FOXP1 FRAS1 FRS2 FUBP1 FUBP3 FZD4 FZD7 G2E3 G3BP1 G3BP2 G6PD GABBR2 GADL1 GAK GALNT4 GAN GAREM1 GBA1 GBX2 GCFC2 GCH1 GCLC GDAP1L1 GDF6 GIT1 GJA1 GLCCI1 GLCE GLIS2 GLRA3 GLS GLYR1 GMFB GNAQ GNE GNPNAT1 GNPTAB GOLPH3 GOSR1 GPD2 GPR137C GPR158 GPR6 GPR85 GPRIN3 GRK3 GTF2B GUCY1A2 GUF1 GXYLT1 H3-3B H3-5 HACD3 HACE1 HAND2 HCN1 HDAC4 HECW2 HELZ2 HEYL HIC2 HIF1AN HIGD1A HIPK2 HIPK3 HIVEP2 HIVEP3 HMGCR HMGN1 HMGN3 HNF4A HNRNPA1 HNRNPA3 HNRNPK HNRNPU HOXB4 HOXC11 HP1BP3 HS3ST3B1 HSP90B1 HSPB3 HSPD1 HSPE1 HYCC1 IGF1 IGFBP4 IGFBP5 IL1RAPL1 IL6ST IPMK IPO8 IRS4 ISL2 ISY1-RAB43 ITGB1BP1 JARID2 JCAD JOSD1 JUND KALRN KANK4 KAT6A KAT6B KAT7 KCNA5 KCND3 KCNIP3 KCNJ15 KCNJ2 KCTD10 KCTD13 KDELR2 KDM2B KDM5C KDSR KHSRP KIAA0040 KIF2A KIRREL1 KLF13 KLF4 KLHL15 KLHL26 KLHL5 KMT2E KNOP1 KRAS KTN1 LARP4 LASP1 LCOR LEF1 LETM1 LIN7C LMBR1 LONRF3 LRATD1 LRCH1 LRRC57 LRRC59 LRRC8A MAB21L1 MAGI2 MAL2 MAML2 MAN1C1 MAP1A MAP3K1 MAP4K2 MAP4K3 MAPK1 MAPK3 MAPKBP1 MARCKS MATR3 MBLAC2 MBTD1 MCTP1 MECOM MED1 MED14 MEIS1 MEOX2 MET METTL23 METTL27 MGAT5 MICOS10 MIER1 MIMS2 MINDY2 MIPOL1 MMD MMD2 MNT MOB1A MOB3C MOG MON2 MPP7 MPZ MPZL1 MR1 MRAS MRTFB MSANTD2 MTMR12 MTSS1 MTX1 MXD1 MXD4 MYEF2 MYLK MYO18A MYO1E MYO9A MYOCD NAALADL1 NAALADL2 NAB1 NADK NALF1 NAMPT NANP NAP1L5 NBEA NCBP1 NCK2 NCOA1 NCOA3 NDFIP2 NDRG3 NDST1 NECAB1 NECTIN3 NEDD4L NET1 NETO1 NEXMIF NFAT5 NFATC2 NFATC3 NGFR NINJ1 NKAPD1 NME1-NME2 NME2 NMT2 NOL4L NOTCH3 NPAS3 NR1H3 NR4A2 NR4A3 NRCAM NRP1 NRP2 NSD1 NSD3 NT5C2 NUCKS1 NUCLEOLIN NUDT21 NUP50 NXT2 OLFML2A ORAI3 OSBP OSBPL7 OSBPL8 OSTF1 OTUD5 OTX2 PAFAH1B1 PAK3 PALS1 PANK3 PAPOLG PARVA PAX3 PAX5 PAX6 PAX7 PCDH17 PDCD10 PDCD4 PDE12 PDE7A PDGFA PDIK1L PDRG1 PEA15 PEAK1 PEX2 PEX26 PFKFB2 PFN2 PGAM1 PGD PGR PHAX PHC2 PHF6 PHKG2 PHLPP2 PICALM PIGF PIK3C2A PIP4K2B PIP4P1 PIRT PLAG1 PLCG1 PLEKHA1 PLEKHM1 PLEKHO2 PLPPR4 PLXNA4 PNP POC1B-GALNT4 POGK POLR3G POTEF POTEG POTEI POTEM PPIB PPM1H PPM1L PPP1R3B PPP1R9A PPP2R5A PPP4R2 PPP4R3B PPTC7 PREX1 PRKACB PRKCE PRKCI PSEN1 PTAR1 PTBP1 PTGR3 PTMA PTPN1 PTPN2 PTPN4 PTPRA PTPRD PTPRG PTPRS PURB PWWP3B PXYLP1 PYGO2 QKI QTMAN RAB11FIP1 RAB43 RAB5A RABEPK RABGAP1L RACK1 RAD54L2 RAE1 RALGAPA1 RAP1A RAP1B RAPGEF2 RARB RASA1 RBM26 RBM27 RBMXL1 RCAN2 RCAN3 RELCH RETREG2 RFFL RFLNB RFX3 RGP1 RICTOR RIMOC1 RIMS4 RIT2 RNF111 RNF138 RNF14 RNF141 RNF145 RNF150 RNF157 RNF213 RNF38 RNF40 RNF44 RNGTT ROR1 RORA RRAGC RRAGD RRBP1 RSBN1 RSBN1L RSPO3 RTN3 RUNX1 RYBP SACK1A SAFB2 SAMD8 SCD SDCBP SEC22C SEC23B SEC61A1 SEC62 SEC63 SELENOT SEMA5A SEMA6D SERP1 SETBP1 SF3B3 SFPQ SFRP1 SGIP1 SH3BGRL SH3BGRL3 SH3GL1 SH3PXD2B SIM2 SKIC8 SKIDA1 SLC10A7 SLC15A2 SLC16A3 SLC23A2 SLC24A4 SLC25A19 SLC25A22 SLC25A25 SLC25A30 SLC25A36 SLC27A4 SLC29A3 SLC2A13 SLC30A1 SLC30A9 SLC31A1 SLC35A3 SLC35B3 SLC35B4 SLC35F1 SLC37A3 SLC38A2 SLC39A10 SLC39A9 SLC44A1 SLC44A2 SLC45A4 SLC5A3 SLC67A2 SLC6A13 SLC6A20 SLC71A1 SLC7A11 SLC7A2 SLC7A6 SLC8A1 SLC8A2 SMAD2 SMAP1 SMARCB1 SMARCC1 SMG1 SMG7 SMIM14 SMIM2 SMYD4 SNAI2 SNAP25 SNX2 SNX33 SOX5 SOX6 SOX9 SP1 SP2 SPATS2L SPEG SPRED1 SPTLC3 SRGAP2 SRI SRPK2 SRRM4 SRSF1 SRSF3 SRSF9 SRXN1 STAG2 STARD7 STC2 STK35 STK39 STUM STX12 STX6 SULF1 SUZ12 SYN3 SYNCRIP SYT1 TACR1 TAGLN2 TAL1 TAOK3 TBC1D15 TBC1D5 TBX18 TCF23 TCF7L2 TDP1 TECPR2 TENT5C TERF2 TEX2 TEX30 TFE3 TGFBR3 TGIF1 TGIF2 THAP12 THBS1 THRB TIGD6 TIMP3 TKT TLK2 TMCC1 TMEM120B TMEM135 TMEM178A TMEM200C TMEM243 TMEM259 TMEM68 TMEM72 TMEM98 TMSB4X TMT1A TMX1 TNKS2 TNPO1 TNPO2 TOMM70 TPK1 TPM3 TPM4 TPPP TRA2B TRANK1 TRAPPC14 TRHDE TRIM2 TRIM27 TRIM44 TRIM55 TRIP11 TRPS1 TSPAN4 TSPAN9 TSPYL4 TTC3 TTC7B TTPAL TTR TWF1 TXLNG UBE2H UBE2QL1 UBE2R2 UBE4A UBN1 UBN2 UBQLN1 UBR5 UHMK1 UNC119B UNC50 USP33 UST UTRN VAMP2 VAMP4 VAPA VASP VAT1 VEGFA VEZF1 VGLL4 VKORC1L1 VMP1 VPS45 VPS53 WASF2 WASL WBP1L WBP2 WDR1 WDR12 WDR48 WDR6 WIPF2 WIPI2 WNK3 WNT3 WT1 XPO6 YES1 YPEL2 YRDC YWHAQ YWHAZ ZBTB21 ZBTB4 ZBTB6 ZBTB7A ZBTB8A ZC2HC1C ZC3H7B ZC3HAV1 ZDHHC14 ZFHX3 ZFHX4 ZFP36L1 ZFP36L2 ZFP91 ZIC4 ZMAT2 ZMAT3 ZMYND11 ZMYND8 ZNF146 ZNF148 ZNF217 ZNF236 ZNF24 ZNF26 ZNF280C ZNF281 ZNF516 ZNF580 ZNF597 ZNF639 ZNF652 ZNF800 ZNF827 ZZZ3
